Source: Rummagene, which extracts columns of genes from supplementary tables. Genes are given as human symbols even where the study used another organism, and not in the table's order.

Genes (1138): AAAS AACS ABCC6 ABLIM2 ABRAXAS2 ACACA ACAT2 ACER3 ACOT2 ACTG1 ACTL8 ACTN3 ADAD2 ADAM10 ADAM12 ADAM15 ADAR ADGRE5 ADGRG2 ADH1A ADO ADRB1 ADSS2 AFF4 AFG2A AGFG2 AGK AGPAT5 AIG1 AKAP11 AKT3 ALDH16A1 ALDH1A3 ALKBH1 ALKBH6 ALPI ALS2 AMACR AMMECR1 AMY2A AMY2B ANGPTL1 ANKK1 ANKRA2 ANKRD11 ANKRD36 ANKRD9 ANO7 ANP32A AOAH AP2A2 AP3B1 APOC1 ARAF ARC ARCN1 ARF4 ARG2 ARHGAP23 ARHGAP42 ARID5B ARL13B ARL8B ARMC6 ARNT2 ARPC3 ARRB2 ART4 ASIC3 ASNSD1 ASPN ATF1 ATF7IP2 ATG4D ATMIN ATP1A3 ATP6AP2 ATP6V0E1 ATP6V1G1 ATXN7L2 B4GALNT4 B4GALT5 BACE1 BAHCC1 BCL2L15 BCL3 BEST2 BHLHA15 BIN1 BLNK BMPER BNIP2 BOLL BPIFA2 BRD2 BRSK1 BTG1 BUD31 BZW1 C10orf53 C11orf96 C13orf42 C14orf180 C14orf39 C16orf90 C17orf67 C19orf47 C19orf81 C1QBP C1QTNF3 C1orf122 C2orf72 C2orf92 C3orf52 C5orf22 C5orf46 C6orf15 C6orf62 C8orf58 C9orf152 C9orf50 CA6 CAB39 CACFD1 CACNA1B CACNG8 CADM3 CALML5 CAMK2B CAMKK2 CAMKV CAMP CAMSAP3 CAPN2 CAPS CASP10 CASP9 CATSPERE CAV2 CBFA2T3 CBR1 CBX2 CBX3 CBX4 CCDC34 CCDC47 CCDC61 CCDC68 CCDC74A CCDC74B CCL18 CCL28 CCN2 CCNA2 CCNJL CCNL1 CCR3 CCRL2 CCS CD101 CD109 CD1B CD200 CD209 CD300LB CD300LD CD59 CD6 CD99 CDC20 CDC42BPG CDH5 CDIPT CDK2AP2 CDK5R1 CDKN2B CEBPB CENPB CEP104 CEP72 CEP78 CFAP36 CFAP74 CFAP91 CFI CHCHD3 CHD2 CHML CHMP1B CHN1 CHST7 CIB3 CILP2 CIMIP2A CIRSR CISH CKAP2 CKAP4 CKS1B CLDN12 CLDN25 CLDN7 CLDN8 CLEC14A CLEC5A CMTM6 CNDP1 CNEP1R1 CNOT3 CNPY4 CNTN4 CNTN5 COL11A2 COL4A4 COL6A5 COLQ COMMD8 COPS6 COQ2 COX17 CPA1 CPEB2 CPLX4 CPOX CPT1B CRACR2B CREB1 CREBZF CRIP2 CSGALNACT2 CSN1S1 CSN2 CSNK1G1 CSNK2B CST1 CST5 CTBP2 CTHRC1 CTR9 CUEDC1 CUEDC2 CUL2 CXCL12 CXCL13 CXCL16 CXCL5 CYB5B CYB5R4 CYCS CYLC1 CYP20A1 CYP4B1 DAP DAZAP2 DDOST DDX47 DDX49 DHRS2 DHX36 DIAPH3 DIS3 DIXDC1 DLD DLG1 DLX4 DMP1 DNAAF8 DNAJB5 DNAJC14 DNAJC16 DNAJC5 DNASE1L1 DNER DNMT3A DNTTIP2 DOK3 DPP4 DPYS DR1 DRAM2 DSCAML1 DTD2 DUOX2 DUSP2 DUSP29 DVL1 DYDC2 DYNLT3 E2F6 EAPP EBF3 EBLN2 EDDM3B EDN3 EED EEF1E1 EHMT1 EID2 EIF2D EIF2S1 EIF2S3 EIF4EBP1 EIF5A ELF5 ELFN2 ELMOD2 ELOVL2 ELOVL6 EMC8 EMCN ENPP7 ENTPD4 EPHB2 EPN2 ERBB4 ERICH1 ERRFI1 ETFRF1 ETNK1 EWSR1 EXOSC5 F2RL3 FAAP20 FABP1 FABP4 FAM117B FAM120C FAM174A FAM237A FAM3C FAM3D FAM53B FAM78A FAM91A1 FAN1 FAS FBLN7 FBRSL1 FBXO2 FBXO33 FCHO2 FCRL2 FERMT3 FGD5 FGD6 FGL2 FHOD1 FIBIN FIMP1 FKBP1B FKBP5 FKBP8 FLT4 FNBP1 FNDC3B FNDC8 FOSB FOXRED2 FRMD5 FRMD8 FSCN2 FSCN3 FSTL4 FTL FUCA1 FUT6 FYB2 FZD2 FZD6 GAB2 GAK GALC GALP GAMT GAREM1 GAS7 GCLM GDF15 GEN1 GIMD1 GJB1 GJC1 GLG1 GLI3 GLMN GLUD2 GLYR1 GNAL GNB4 GNMT GNRH2 GOLGA8A GOLGA8T GOSR2 GPC1 GPC5 GPHRA GPR101 GPR132 GPR37L1 GPR45 GPRC5A GPT GREM2 GRIN1 GRIN2C GSAP GSR GSTCD GSTZ1 GTF2A1 GTF2A2 GTF2H1 GTF2H3 GTPBP4 GUCY2D GZMB GZMM H2AC11 H2AC25 H2BC21 H3C3 HAAO HACD1 HAVCR2 HCAR1 HCCS HDAC8 HDGFL3 HEATR9 HEYL HHIPL1 HIP1 HIP1R HMCES HMCN1 HNRNPC HNRNPH1 HNRNPL HOXD10 HPRT1 HPX HROB HS3ST5 HS6ST1 HSP90B1 HSPA4L HSPB8 HSPH1 HTN3 ICOSLG ID1 IER5L IFNGR1 IFT57 IGFBP2 IGLL1 IGSF3 IL37 IL6 INPP4A INPP5K INTS9 IP6K3 ITGA1 ITGA6 ITGB1 ITIH5 JOSD1 KCNJ6 KCNK1 KCNK15 KCNK16 KCTD10 KCTD14 KCTD17 KIAA0753 KIF19 KIF2A KIF2B KIF4A KIFBP KLF12 KLHL31 KLHL32 KLK1 KLK3 KLRC4 KMT5A KPNA1 KPNA3 KRTAP10-12 KRTAP12-4 KYAT3 LACTB LAMB2 LAMP5 LAPTM4B LARGE2 LASP1 LAT2 LCAT LCE3C LCN12 LCN2 LCN6 LGALS7B LIAT1 LIFR LILRB1 LILRB2 LILRB4 LLGL1 LMAN2L LMTK3 LOC107983987 LRP11 LRP1B LRP2 LRRC14B LRRC17 LRRC26 LRRC75A LUC7L3 LY86 LYPLA1 LYSMD2 LZTR1 MACROH2A1 MAGEA3 MAGEF1 MAK MAL2 MAML1 MAN2A1 MAN2C1 MAPK1IP1L MAPK3 MAPRE1 MARS2 MBTPS2 MCM5 MDGA1 MDM2 MED14 MED15 MED17 MED21 MED25 MEGF11 MEMO1 METRNL MFF MGAM2 MGAT5 MGMT MIP MKNK1 MKS1 MLN MLX MMP9 MOB1A MORN1 MOV10 MPHOSPH9 MPL MR1 MRPL15 MRPS30 MRPS35 MSANTD4 MSI2 MSMO1 MSR1 MTAP MTCH2 MTMR11 MTX2 MUC8 MUCL1 MYH10 MYO18B MYO19 MYO1F MYO5B MYO7A NAPG NAPRT NARS1 NBPF8 NCAPD3 NCMAP NCR2 NCR3LG1 NDUFA8 NDUFA9 NDUFAF5 NDUFV2 NECAP1 NECTIN2 NEFM NETO2 NFIX NFKBIB NIFK NIPSNAP3A NKRF NOM1 NOSTRIN NOVA2 NPEPPS NPL NPLOC4 NPY1R NR4A3 NRROS NRTN NSUN7 NUDT19 NUDT5 NUP188 NXF3 NXPE2 NXPE4 NXT1 OASL OAZ1 OAZ3 OGDH OLFML1 OLFML2A OPN1MW3 OR13J1 OR1M1 OR2M5 OR2V1 OR3A2 OR51F2 OR5AN1 OR5J2 OR5M1 OR8B8 ORMDL2 OS9 OSBPL11 OSBPL2 OSBPL3 OSCAR OSGEP OSR1 OTUD7A OTULIN OXCT1 OXSR1 P2RY4 PACRGL PAFAH1B2 PAIP2B PALM2AKAP2 PARG PARP12 PARP4 PARP8 PARPBP PBX4 PBXIP1 PCDH1 PCDH17 PCDHA5 PCNA PDE12 PDE6H PDHB PDILT PDLIM7 PDS5A PDZD2 PDZD9 PEBP4 PEF1 PEPD PEX11B PEX39 PFDN1 PGAM1 PGR PHC2 PHF20L1 PHGR1 PHOSPHO1 PHOX2B PI4KA PIAS4 PIERCE2 PIGA PIGR PIK3CG PIK3IP1 PIK3R6 PIP PKD2 PKN3 PLA2G2A PLA2G5 PLAC8 PLBD1 PLCG1 PLD5 PLEC PLEK PLEKHA1 PLEKHA4 PLEKHJ1 PLEKHM1 PLGRKT PLIN5 PLSCR1 PLXDC1 PLXNA2 PLXND1 PM20D2 PNMA1 PNMA2 PNO1 POGLUT1 POLD3 POLR2I POPDC2 PORCN POSTN POU2AF3 PPIC PPP1R14C PPP1R1A PPP1R21 PPP2CA PPP2R3B PPP4R3A PPTC7 PRB1 PRB2 PRCP PRH1 PRH2 PRKAG3 PRKCG PRKD1 PRKDC PRKX PRM2 PRMT6 PROB1 PRP4K PRPF38B PRPS1 PRPS2 PRR14 PRR27 PRR29 PRR4 PRRG4 PRTN3 PSG9 PSMB11 PSMB2 PSMB8 PTMA PTPN6 PTPRB PTPRS PUS1 PUS7L PVALB PVALEF PWWP3B PXDN PXN QRICH1 RAB11A RAB13 RAB22A RAB31 RAB35 RAB36 RAB5A RAB7A RAC1 RAC2 RAI1 RALGPS2 RAP1B RAP1GAP2 RAP2A RARG RARS1 RASGEF1C RASSF10 RASSF6 RASSF9 RB1 RBAK RBKS RBM12 RBM28 RBM42 RBM8A RBP4 RBX1 RC3H2 RCOR2 RECQL REL RELL2 REXO4 RFLNB RFNG RGL3 RGMA RGN RHBDF1 RHEX RHOD RIC8A RIN2 RIOK1 RNF169 RNF181 RNF185 ROBO1 ROPN1B RP2 RPL27A RPL32 RPN2 RPS6 RRAGA RRN3 RRP1 RSF1 RTL10 RTN4 RTRAF RUNX1 RXRG S100A6 S1PR1 SAA1 SALL1 SAMD11 SAMD5 SAP25 SAR1B SART3 SAT1 SCAF11 SCARF1 SCG2 SCGB3A1 SCGN SCOC SCRN3 SCRT2 SDE2 SDF2 SDF4 SDHD SEC11C SEC14L1 SEPTIN1 SERINC1 SERINC5 SERPINB4 SF3B3 SF3B5 SFRP2 SFRP5 SGO2 SGPP1 SH2D5 SH2D7 SHC1 SHKBP1 SIRPG SKIL SLC10A7 SLC12A5 SLC12A7 SLC17A6 SLC1A5 SLC1A7 SLC20A1 SLC22A13 SLC22A31 SLC25A32 SLC25A5 SLC26A4 SLC27A5 SLC29A1 SLC2A11 SLC2A4RG SLC30A4 SLC31A2 SLC33A1 SLC35B1 SLC35D1 SLC35D2 SLC38A3 SLC38A9 SLC43A2 SLC44A1 SLC49A3 SLC4A11 SLC5A5 SLC66A2 SLC68A1 SLC6A18 SLC7A3 SLCO3A1 SLCO4C1 SLTM SLURP2 SMAP2 SMARCA5 SMARCC2 SMG7 SMIM1 SMNDC1 SMPD3 SMPDL3B SMR3A SMS SNN SNRK SNX18 SNX21 SNX6 SOCS3 SOX10 SOX18 SOX4 SP7 SPAG1 SPAG9 SPATA20 SPATA31E1 SPDYC SPEM2 SPEM3 SPG11 SPG21 SPIRE1 SPMIP6 SPP1 SPSB2 SPTAN1 SPTY2D1 SRI SRPK1 SRRM5 SRSF10 SRSF2 SRSF3 SRSF8 SSR2 ST7L STAMBPL1 STATH STC2 STIP1 STK3 STK38L STX11 STX16 STXBP2 STXBP3 STXBP5 STYK1 SUSD2 SUZ12 SYK SYNCRIP SYT14 SYT15 TAB3 TAC1 TAGAP TANC1 TANC2 TAPBP TARBP2 TAX1BP3 TBC1D10C TBK1 TCEAL2 TCERG1 TCF3 TCFL5 TCIM TDG TEKT5 TERF1 TERF2IP TEX12 TEX2 TEX46 TEX54 TEX55 TFB2M TFDP1 TFPI2 TGFBR2 TGIF1 THAP1 THAP11 THAP12 THRSP THTPA TLE1 TLNRD1 TM4SF19 TMCC1 TMED8 TMEM165 TMEM17 TMEM170A TMEM184B TMEM185B TMEM209 TMEM215 TMEM218 TMEM221 TMEM234 TMEM33 TMEM50B TMEM52 TMEM81 TMPRSS6 TMSB10 TMSB4X TMTC3 TNFRSF10A TNFRSF10D TNFRSF11A TNPO1 TOMM34 TP53I11 TPBG TPI1 TRAPPC4 TRARG1 TRIM10 TRIM3 TRIM49B TRIM51 TRIM63 TRO TRPC6 TRPM5 TSEN15 TSGA10IP TSHZ3 TSLIG1 TSPYL1 TTC7A TTC9 TWF2 TXNDC12 TXNDC9 UBE2B UBE2D2 UBE2L6 UBE2Q2 UBE3C UBLCP1 UBR7 UGT1A3 UGT1A4 UROC1 USP32 UST VANGL2 VMP1 VPS4A VRK1 VSTM2L VWA5B1 VWA7 WASL WDFY4 WDR3 WDR86 WLS WNT2 XPNPEP1 XPO1 XPR1 XRCC4 XRCC5 XRN2 YRDC YTHDC2 YWHAG ZAR1 ZBED4 ZBP1 ZC3HAV1 ZDHHC13 ZDHHC6 ZDHHC8 ZFYVE9 ZNF112 ZNF146 ZNF154 ZNF160 ZNF195 ZNF253 ZNF28 ZNF280A ZNF391 ZNF408 ZNF429 ZNF467 ZNF468 ZNF493 ZNF510 ZNF525 ZNF652 ZNF701 ZNF704 ZNF763 ZNF784 ZNF860 ZSCAN29 ZSCAN4 ZSCAN5B ZSWIM4 ZSWIM6
Column: 41598_2025_85535_MOESM6_ESM.xlsx-Sheet1-GeneSymbol

Genes (782): ABCA12 ABCA13 ABCC1 ABCC3 ABLIM2 ACSM2A ADAM8 ADAMTS14 ADAP2 ADCY7 ADGRV1 ADORA2B AGPAT5 AGR2 AHNAK2 AHR AIF1 AJAP1 AJUBA AKR1B10 AKR1B15 ALPK2 ALPP ALS2 AMMECR1 ANGPT1 ANGPT2 ANGPTL1 ANKAR ANKRD22 ANKRD50 ANLN ANO3 ANTXR1 ANXA1 ANXA8L1 AP1S3 AP4E1 APOBEC3A ARAP2 ARHGAP11B ARHGAP28 ARHGAP30 ARMH4 ASB9 ASPM ASPN ASXL3 ATF3 ATF7IP2 ATP10B ATP1B3 ATP2B1 AURKA AZI2 BASP1 BAZ1A BBOX1 BBS7 BCAN BDKRB1 BDKRB2 BICD2 BIRC3 BIRC5 BMAL2 BMP2 BNC1 BORA BRCA1 BRWD3 BUB1 BUB1B C11orf86 C19orf33 C1S C3orf80 C8A CACNA2D3 CALY CARHSP1 CATSPERB CAVIN2 CCDC102B CCDC106 CCDC110 CCDC178 CCDC27 CCK CCL20 CCL3 CCN4 CCNA2 CCNB2 CCR7 CD109 CD163 CD163L1 CDC45 CDC7 CDCA2 CDCA8 CDH11 CDH3 CDK1 CDK6 CDKN3 CEMIP CENPA CENPE CENPF CENPK CENPU CENPW CEP135 CEP162 CEP170 CEP290 CEP55 CEP89 CERS3 CERS6 CFAP251 CFB CFH CFI CHML CHN1 CHORDC1 CHP2 CHRM4 CHST11 CIBAR1 CILP2 CKS2 CLCA2 CLDN1 CLEC4A CLIP4 CMIP CNOT3 COL10A1 COL11A1 COL12A1 COL13A1 COL18A1 COL1A1 COL1A2 COL3A1 COL4A1 COL5A2 COL5A3 COL6A3 COL7A1 COL8A1 COL8A2 COLEC12 COMP CORO2A COX4I2 COXFA4L3 CP CPAP CPLX2 CRBN CSTA CSTF2T CTSK CTSV CTTNBP2NL CXCL11 CXCL13 CXCL2 CYP26A1 CYP27B1 CYP2C18 CYP3A5 DACT3 DCLK2 DDIAS DEFB113 DEPDC1 DHCR24 DHRS9 DIAPH3 DIO2 DIRAS3 DKK1 DKK4 DLGAP5 DLL1 DLX5 DQX1 DSC3 DSE DSG1 DSG3 DSTYK DTL DUOX2 DYNLT3 E2F2 E2F7 EBAG9 ECM1 EDIL3 EDN1 EDN2 EDNRB EFNB1 EFNB2 EGFL6 EIF5 EMB ENOX1 EPHX4 EREG EZH2 F12 F2R F2RL2 F3 FABP5 FAM135A FAM169A FAM171B FAP FAS FBLN1 FBN1 FBN2 FEM1B FER FERMT1 FEZ1 FGD6 FGFBP1 FGFR3 FIBIN FJX1 FKBP10 FKBP5 FN1 FNDC1 FOSL2 FOXD4 FOXG1 FOXL1 FOXM1 FPR3 FSCN1 FST FZD10 GABRE GADD45B GALNT2 GATA2 GCNT1 GDF15 GEN1 GFOD1 GINS1 GINS2 GINS4 GJA1 GJB2 GJB5 GJB7 GJC1 GKAP1 GLIPR1 GLUL GNB5 GNLY GPIHBP1 GPR157 GPR4 GPR45 GPR68 GPR84 GPRC5A GPSM2 GPX8 GRAMD1B GREM1 GRP GSDMC GSDME GSTP1 GUCY1B1 H1-1 H1-5 H2AC11 H3C15 HAPLN1 HAS3 HDC HECW2 HEG1 HES2 HEY1 HGD HIF1A HJURP HMCN1 HMGB3 HMMR HOXB6 HOXC9 HOXD8 HS6ST1 HSPA4L HSPB3 HSPH1 HTR1B HTRA1 ID1 IFI16 IFI30 IGFBP2 IGFBP3 IGFBP4 IGFL2 IKBIP IL11 IL18 IL1A IL1RAP IL1RN IL20RB IL22RA1 IL23A IL36G IL40 IL4R INAVA INSL4 INTS7 IRF6 IRS1 IRX4 ITGA1 ITGA2 ITGA3 ITGB3 ITGB6 ITLN2 ITPRIP JAG1 JPT1 JUN KATNBL1 KCND2 KCNG1 KCNJ18 KCNJ2 KIAA0040 KIF11 KIF14 KIF15 KIF20A KIF23 KIF2C KIFC1 KLF5 KLF7 KLHL14 KLHL5 KNL1 KNTC1 KPNA2 KRT1 KRT13 KRT14 KRT16 KRT17 KRT24 KRT5 KRT6A KRT6B KRT6C KRT75 KRTDAP KYNU LAMB3 LAMC2 LAMP5 LCTL LEF1 LEMD1 LGSN LHX8 LIN37 LMNB2 LOX LOXL2 LRP8 LRRC15 LRRC17 LRRC39 LUM LY6D LY9 LYPD5 MAB21L4 MAD2L1 MAD2L1BP MAFK MALL MAP3K5 MATN3 MDFI MELK MET MFAP2 MFSD2A MICAL2 MICOS10-NBL1 MID1 MILR1 MISP MMP1 MMP10 MMP11 MMP12 MMP13 MMP14 MMP3 MMP9 MND1 MPZL2 MRC2 MSLN MTCL1 MTFR2 MTHFD1L MTMR6 MYBL2 MYBPHL MYO1B MYO5C MYOF NABP1 NALF1 NCAPG2 NCOA7 NDC80 NEFL NEFM NETO2 NHS NHSL1 NID1 NIPAL4 NKAIN4 NLGN4X NLN NMU NNMT NOX4 NPIPB3 NPTX1 NR2C1 NRG1 NUF2 NUSAP1 NWD1 ODAD4 ODR4 OIP5 OLFML2B OMD OR51F1 OR5A2 OR5F1 OR9G4 OR9Q2 OSBP2 OSBPL3 OTC OXTR P2RY1 P2RY2 P2RY6 PACC1 PADI1 PAPPA PAPSS2 PARP14 PARPBP PBK PCDH7 PCDHB10 PCDHB13 PCDHB14 PCLAF PCSK1 PCSK9 PDE10A PDPN PHLDA2 PIF1 PIK3C2A PIK3C2G PLA2G4D PLA2G4E PLA2G7 PLAT PLCE1 PLD1 PLEKHG1 PLOD2 PLPP4 PLS3 PLXDC1 PLXDC2 PLXNC1 PMEPA1 PNLIPRP3 PNP POGLUT2 POLE2 POLQ POLR1G POLR3G POSTN POU2F3 PPBP PPEF1 PPIL2 PPP1R14C PPP2R2C PRAG1 PROM2 PROX2 PRRG3 PRSS54 PRSS55 PSCA PSD3 PSRC1 PTGER2 PTGFRN PTGS1 PTHLH PTPA PTPN12 PTPN13 PTPRD PTPRZ1 PTTG1 PUS7 PWWP3B PXDN PYCR2 PYROXD1 RAB31 RAB38 RAB7B RACGAP1 RAD51 RAD54L RAG1 RAMP1 RAP2A RAPGEFL1 RARRES1 RASAL2 RCAN2 RDH10 REG1A RGS20 RHBDL2 RHEX RMI2 RNF213 RTBDN RUMY1 RUMY4 RUNX3 RUSC2 S100A10 S100A2 S100A3 S100A6 S100A7 S100A8 S100A9 S100P SACK1A SACK1B SACK1D SALL4 SAMD9 SAMD9L SATB2 SCEL SCG2 SCG5 SCIN SCML2 SDC1 SDCBP2 SDIM1 SEL1L2 SEMA3F SEPTIN11 SERPINB11 SERPINB3 SERPINB4 SERPINB5 SERPINB8 SERPINE2 SERPINH1 SESN3 SFI1 SFN SFRP2 SFRP4 SGPP2 SGSM3 SH3GL2 SH3PXD2A SH3PXD2B SHCBP1 SIK1 SIRAL2 SLC12A4 SLC16A1 SLC16A3 SLC1A3 SLC20A1 SLC28A3 SLC35G2 SLC51A SLC6A14 SLC7A11 SLC7A5 SLC7A7 SLCO1B3 SLCO6A1 SLFN12 SMAD2 SMC2 SMC4 SMC6 SMIM21 SNCAIP SOFU1 SOX11 SOX2 SOX6 SPAG17 SPAG5 SPARC SPC25 SPDYC SPINK5 SPOCK1 SPON1 SPON2 SPP1 SPRR1B SPRR2E SPRR2F SPRR3 SRPX2 STAMBPL1 STEAP1 STEAP1B STEAP4 STK17A STMN3 STX19 STXBP5 STYK1 SULF1 SULF2 SVOPL SYNDIG1 TAFA5 TBC1D15 TBC1D2 TBC1D9 TBK1 TDO2 TENM1 TENM2 TFPI2 TGFBI TGM1 THBS2 THY1 TIAM1 TIMELESS TK1 TMC2 TMC5 TMC7 TMEM158 TMEM176B TMEM201 TMEM79 TMPRSS11A TMPRSS11D TMPRSS11E TMPRSS11F TMPRSS4 TMSB10 TMTC3 TNFRSF11B TNFRSF21 TNFSF13B TNFSF4 TOP1 TOP2A TOR4A TPBG TPSAB1 TPST1 TPST2 TRERF1 TRIM29 TRIM59 TRIP13 TRMT9B TRPC4 TSHZ3 TTF2 TTK TUBB1 TUBB3 TUBB6 TYMS UBE2C UBE2T UCN2 ULBP2 UNC5B USH1G VAV3 VCAN VDR VMO1 VMP1 VNN1 VSNL1 VTCN1 WASF1 WDHD1 WDR6 WNT10A WNT2 WNT5A XG XPR1 XRCC4 ZBED8 ZBTB1 ZBTB11 ZCWPW2 ZDHHC5 ZFHX4 ZFP69 ZFPM2 ZMAT3 ZMYM1 ZNF121 ZNF211 ZNF215 ZNF267 ZNF415 ZNF469 ZNF518A ZNF624 ZNF688 ZNF793 ZNF823 ZP1 ZSCAN31 ZWILCH ZWINT
Column: 41598_2025_85535_MOESM9_ESM.xlsx-Sheet1-GeneSymbol

Genes (7): FAS HSPA4L IGFBP2 POSTN SCG2 SPP1 TFPI2
Column: 41598_2025_85535_MOESM10_ESM.xlsx-Sheet1-Unnamed_0; 41598_2025_85535_MOESM10_ESM.xlsx-Sheet1-Unnamed_1

Genes (6): FAS IGFBP2 POSTN SCG2 SPP1 TFPI2
Column: 41598_2025_85535_MOESM13_ESM.xlsx-Sheet1-EMT_related_genes

Paper: PMC11724123
